Gene lists read by software from the paper's tables and supplementary files (Rummagene). Names were converted to human gene symbols, whatever the organism studied; row order is not kept.

Genes (82): ADA, ADGRG1, ANGPT1, ANGPT2, ARG1, CA9, CCL13, CCL17, CCL19, CCL2, CCL20, CCL23, CCL3, CCL4, CCL7, CCL8, CD244, CD27, CD274, CD28, CD4, CD40, CD40LG, CD5, CD70, CD83, CD8A, CRTAM, CSF1, CX3CL1, CXCL1, CXCL10, CXCL11, CXCL12, CXCL13, CXCL5, CXCL8, CXCL9, DCN, EGF, FASLG, FGF2, GZMA, GZMB, GZMH, HGF, HMOX1, ICOSLG, IFNG, IL10, IL12RB1, IL13, IL15, IL18, IL2, IL33, IL4, IL5, IL6, IL7, KIR3DL1, KLRD1, LAG3, LAMP3, MMP12, MMP7, NCR1, NOS3, PDCD1, PDCD1LG2, PGF, PTN, TEK, TNF, TNFRSF12A, TNFRSF21, TNFRSF4, TNFRSF9, TNFSF10, TNFSF12, TNFSF14, VEGFA
Column: alm-45-4-399-supple2.xlsx-Table_S1-Supplemental_Data_Table_S1_Raw_data_of_Immuno-Oncology_panel_results_and_comparison_to_the_results_from_Lindgaard_et_al_2021

Genes (92): ACAA1, ACTN4, AFP, AIF1, AIMP1, AKR1B1, ALPP, ARHGAP25, ATP6V1D, BRK1, C1QA, CALCOCO1, CASP2, CBLN4, CCT5, CD22, CD300E, CDC27, CDHR2, CGB3, CLIP2, CNPY2, COL9A1, CPVL, CXCL14, DCTPP1, DRG2, ELOA, ERP44, FLT1, FLT3, FOXO3, FUS, GALNT7, GAMT, GFER, GGA1, GOPC, GPA33, HBQ1, HEXA, HLA-E, HMBS, HSPB6, ICAM4, ICAM5, IFNGR2, IL17F, IL1B, INPP1, JCHAIN, KLK4, L1CAM, LACTB2, LAP3, LSP1, MANSC1, MLN, MYO9B, NAMPT, NCS1, NELL1, NPY, NT5C3A, PCDH1, PSMD9, PSPN, PTP4A1, PTPRM, RAB6A, RFNG, RP2, S100A16, SCG2, SCGN, SCLY, SEPTIN9, SFTPA1, SPINK4, TBL1X, TNFAIP8, TPMT, TPT1, TXNDC15, UBAC1, USO1, VAT1, VMO1, VPS37A, VPS53, VWA1, YTHDF3
Column: alm-45-4-399-supple2.xlsx-Table_S2-Supplemental_Data_Table_S2_Raw_data_of_Oncology_3_panel_results

Paper: PMC12187501
